Paper: PMC2980296
Source: Rummagene, which extracts columns of genes from supplementary tables. Genes are given as human symbols even where the study used another organism, and not in the table's order.

Column: v1.xml-Table_1-Gene_Name
Genes (43): ADD2, ANKRA2, APBA1, ARHGAP29, ASPM, ATXN2, BCL2, BMP4, C14orf39, CDC7, CDK6, CFAP100, CYP1B1, DDIT4, DEXI, DLX5, DNAJC22, DNM2, ERCC1, ERCC8, GATA4, GINS3, GNMT, GPATCH3, GPR68, GSTO2, GSX2, HOXA6, HOXA9, KIF9, NDUFAF2, PPP2R3C, PRMT8, PRORP, SACM1L, SCRT1, SMOC2, TBC1D1, THEM6, TMEM132D, UTP15, UVRAG, VPS18
